Gene lists read by software from the paper's tables and supplementary files (Rummagene). Names were converted to human gene symbols, whatever the organism studied; row order is not kept.

Genes (1406): A2M, ABCA2, ABCA6, ABCC2, ABCD1, ABCG2, ABHD12, ABHD17C, ABI3, ABLIM2, ACAP3, ACBD4, ACE, ACER1, ACHE, ACOT12, ACOX2, ACP6, ACSL6, ACTN4, ACVR1C, ADAM15, ADAM19, ADAM23, ADAM28, ADAM32, ADAM8, ADAMTS10, ADAMTS17, ADAP1, ADAP2, ADD2, ADGRA3, ADGRE2, ADGRE3, ADGRG1, ADGRG3, ADGRG5, ADM, ADPRH, ADRB1, ADRB2, ADTRP, AEBP1, AFF3, AGAP1, AGMAT, AGPAT2, AGPAT5, AHDC1, AIF1, AJAP1, AK4, AK5, AKAP6, AKNA, AKR1C1, ALDH1A2, ALDH2, ALDH3B1, ALDH5A1, ALDH7A1, ALG14, ALOXE3, ALPK1, ALS2CL, ALYREF, AMOT, ANG, ANGPTL2, ANK3, ANKDD1A, ANKK1, ANKRD18A, ANKRD35, ANKRD55, ANKRD9, ANPEP, AOAH, AP2A1, AP3M2, APBB2, APLP2, APOA2, APOBEC3A, APOBEC3C, APOBEC3G, APOBEC3H, APOBR, APOD, AQP3, AQP9, ARAP3, ARHGAP23, ARHGAP24, ARHGAP26, ARHGAP30, ARHGEF12, ARHGEF28, ARID3A, ARL11, ARMC5, ARMCX2, ARMCX4, ARPC5L, ARSD, ASB2, ASCL2, ASCL5, ASGR1, ASPDH, ATG2A, ATL1, ATOSB, ATP13A4, ATP1A3, ATP8B4, AUNIP, AUTS2, AXIN2, B3GAT1, B3GNT7, B4GALT5, BACH2, BAIAP2, BASP1, BATF3, BCAT1, BCL11A, BCL2A1, BCL2L14, BCL2L2, BEND5, BEST4, BEX2, BEX3, BEX4, BFSP1, BICRA, BIRC3, BIRC7, BLVRB, BMF, BNC2, BORCS6, BTK, BTLA, C12orf75, C14orf132, C16orf95, C17orf58, C19orf38, C1orf21, C3AR1, C4BPB, C5AR1, C5AR2, C8G, CA6, CABLES1, CACHD1, CACNA1I, CACNA2D2, CACNB3, CADM1, CALHM2, CALHM6, CALML6, CAMK2N1, CAMK4, CARD9, CARMIL1, CARMIL3, CATIP, CATSPER1, CAVIN1, CAVIN2, CBFA2T3, CBX4, CCDC110, CCDC141, CCDC149, CCDC71L, CCDC78, CCDC85B, CCDC88B, CCDC89, CCL3, CCL4, CCL4L1, CCL4L2, CCL5, CCR1, CCR4, CCR6, CCR7, CCR8, CD14, CD160, CD200, CD244, CD248, CD27, CD28, CD300A, CD300LB, CD300LF, CD302, CD40LG, CD63, CD86, CD8A, CD8B, CD93, CDA, CDC34, CDC42EP3, CDC50B, CDH1, CDH3, CDHR1, CDK18, CDKN1C, CDKN2A, CDS1, CEACAM1, CEBPB, CEBPD, CEP78, CES1, CFD, CGAS, CHMP4B, CHMP7, CHN1, CHN2, CHST10, CHST12, CHST15, CHST2, CIART, CIITA, CIMAP1B, CIMAP1C, CIMAP2, CIMAP3, CISD3, CISH, CKB, CLCF1, CLDN1, CLDND2, CLEC1B, CLEC7A, CLIC3, CLIC6, CLMN, CLSPN, CLUH, CMC1, CMIP, CMKLR1, CMTM8, CNKSR2, CNN3, CNR2, CNTLN, COBLL1, COL1A1, COL5A2, COL6A2, COL7A1, COPRS, COPZ2, CORO1C, COTL1, COXFA4L3, CPEB3, CPVL, CR2, CRIM1, CRIP2, CRTAM, CRYBA4, CSF1R, CSF2RA, CSF3R, CSGALNACT1, CST3, CST7, CSTA, CTBP2, CTIF, CTNNA1, CTSD, CTSS, CTSW, CTTNBP2NL, CUBN, CUEDC1, CUX2, CX3CR1, CXCL2, CXCL3, CXCL8, CXCR1, CXCR5, CXXC4, CXXC5, CXorf58, CYP1B1, CYP27A1, CYP4F22, CYRIA, CYSLTR1, DAB2, DACT1, DAPK2, DBH, DBN1, DBNDD1, DCDC1, DCT, DDAH2, DDN, DENND3, DGKA, DGKQ, DHRS3, DISC1, DISP1, DKK4, DLG5, DLX2, DLX4, DMKN, DMPK, DMWD, DMXL2, DNAH6, DNAJC28, DNMBP, DOCK4, DOCK5, DOCK6, DPF3, DPP4, DPPA4, DPYSL3, DRAXIN, DSC1, DSCC1, DST, DTHD1, DTNA, DUSP16, DYSF, EDA, EDAR, EDNRB, EEF2K, EFHD2, EFNA5, EGLN3, EGR2, EGR4, EHBP1L1, EHD1, EHD3, EIF4EBP1, EIF4EBP3, ENC1, ENG, ENPP5, EOMES, EPGN, EPHB4, EPHX2, EPHX4, EPN1, EPPK1, EPX, EREG, ESPN, ETV1, EVA1B, EXPH5, F13A1, F2R, F2RL1, F3, FAAH2, FABP5, FAM110A, FAM124B, FAM133A, FAM153A, FAM171B, FAM174B, FAM184A, FAM20C, FAM222A, FAM241A, FAM241B, FAM53B, FAM89B, FANK1, FASLG, FBLN2, FBLN5, FBLN7, FBN2, FBN3, FBP1, FBXL16, FBXO15, FBXW5, FCAR, FCER1G, FCGR2A, FCGR2B, FCGR2C, FCGR3A, FCGR3B, FCGRT, FCHO2, FCMR, FCN1, FCRL3, FCRL6, FEZ1, FFAR2, FGD2, FGD4, FGFBP2, FGL2, FGR, FHAD1, FHIT, FHL1, FLNA, FLVCR2, FMN1, FNBP1L, FOSL1, FOXA3, FOXD2, FOXP1, FOXP3, FPGS, FPR1, FPR3, FRMD3, FRMD7, FRMPD3, FSBP, FSIP2, FST, FXYD6, FZD4, G6PD, GAB1, GAB3, GALNT3, GAS1, GAS2L1, GAS7, GATA6, GBGT1, GCK, GCNT4, GCSAM, GDF15, GEM, GFER, GFI1, GFOD1, GFPT2, GGH, GIMAP8, GINS1, GIPC3, GIPR, GIT1, GJB6, GK5, GLB1L2, GM2A, GNB2, GNGT2, GNLY, GOLIM4, GP5, GPA33, GPR141, GPR15, GPR153, GPR27, GPR35, GPRASP1, GPX1, GPX2, GPX3, GRAP, GRAPL, GREM2, GRINA, GRK3, GRN, GSC, GSE1, GSN, GSTM2, GTSE1, GZMA, GZMB, GZMH, HABP4, HAMP, HAPLN3, HAVCR2, HBA1, HBEGF, HBQ1, HCAR2, HCN3, HDGF, HEATR9, HES6, HEY1, HHEX, HIC1, HID1, HIP1, HK3, HKDC1, HLF, HMG20B, HMOX1, HNMT, HOOK1, HOPX, HOXA1, HOXA10, HOXB7, HOXB9, HP, HPCAL4, HPSE, HRAS, HSPA4L, HSPA6, HYAL3, HYKK, ICAM2, ICOS, ID3, IER3, IER5L, IFI30, IFITM3, IFNG, IFNL1, IGF1R, IGF2BP2, IGFBP6, IGFBP7, IGSF6, IL12A, IL12RB2, IL19, IL1B, IL1R2, IL1RN, IL23A, IL24, IL27, IL2RA, IL36R, IL5RA, IL6ST, IL7R, IMPA2, INF2, INHBA, INPP4B, INSL3, IPCEF1, IQGAP3, IQSEC2, IRAK3, IRF5, IRX5, ISM1, ITGA6, ITGAD, ITGAM, ITGAX, ITPK1, ITPRIPL2, JAKMIP1, JAZF1, JCHAIN, JDP2, JSRP1, KANK1, KCNA2, KCNB1, KCNE1, KCNJ5, KCNK5, KCP, KCTD21, KCTD3, KDF1, KIF13A, KIF14, KIF15, KIF19, KIF21A, KIF5A, KIF7, KIFC3, KIR2DL3, KIR2DL4, KIR2DS4, KIR3DL1, KIR3DL2, KIRREL3, KIT, KLF4, KLF7, KLHL3, KLHL31, KLHL4, KLRC1, KLRC2, KLRC3, KLRD1, KLRF1, KLRG1, KLRK1, KRT1, KRT18, KRT2, KRT72, KRT86, KYNU, LAG3, LAMB3, LAMB4, LAMC3, LAMP3, LANCL3, LASP1, LAT2, LATS2, LCN12, LCN2, LCNL1, LDOC1, LEF1, LENG9, LGALS1, LGALS12, LGALS2, LGALS3, LGALS9B, LGR6, LILRA3, LILRA6, LILRB1, LILRB2, LILRB3, LIM2, LIMK1, LIMS2, LLGL2, LMLN, LMO2, LMO7, LOXL3, LPCAT1, LPIN3, LRFN2, LRG1, LRP1, LRP6, LRRC25, LRRC45, LRRK1, LRRN2, LRRN3, LSM14B, LST1, LTB, LTBP1, LTK, LY86, LYAR, LYN, LYNX1, LYPD3, LYZ, MAFB, MAFF, MAGI3, MAL, MAN1A1, MANSC1, MAP1LC3B2, MAP1S, MAP2K3, MAP3K20, MAP3K8, MARCKSL1, MARK4, MATK, MBOAT1, MBOAT4, MBOAT7, MCAM, MCEMP1, MCOLN2, MCOLN3, MCTP2, MEF2C, MEFV, MEGF6, MEIS2, MELK, MELTF, MEOX1, MERTK, MET, METAP1D, METRNL, MEX3D, MGAT1, MGLL, MIB2, MICAL2, MICU3, MKRN3, MLC1, MMP17, MMP19, MMRN1, MN1, MNDA, MOB3B, MON1A, MPEG1, MPIG6B, MPO, MPST, MRAS, MS4A1, MS4A14, MS4A6A, MS4A7, MSC, MSR1, MT1E, MTCL2, MTRFR, MUC12, MVB12B, MVD, MXD4, MXRA7, MYBL1, MYC, MYCL, MYO16, MYO1F, MYO3B, MYO6, MYO9B, MYOF, MYPOP, MYRF, N4BP3, NAB2, NACC1, NACC2, NAGS, NANOS3, NAT14, NBEA, NBEAL2, NBPF15, NCAM1, NCEH1, NCF1, NCMAP, NCOR2, NCR1, NCS1, NDST1, NDUFB7, NECAP2, NECTIN1, NECTIN2, NEDD4L, NEFL, NEIL3, NELL2, NFAM1, NFIB, NHERF1, NHERF2, NHSL1, NIBAN2, NICOL1, NKG7, NLRP12, NLRP7, NME8, NMNAT3, NMUR1, NOG, NPAS2, NR6A1, NRARP, NRCAM, NRGN, NRROS, NRSN2, NT5C, NTNG2, NTRK2, NUAK1, NUMBL, NXPH4, OBSCN, OCEL1, OCM, ODAPH, OGFRL1, OLR1, OPRL1, OR2B11, OR52N2, OR52N4, ORM2, OSBPL5, OSBPL7, OSCAR, OSR2, OTOF, OXNAD1, P2RX1, P2RY10, P2RY14, PADI2, PADI6, PAFAH2, PAIP2B, PAK3, PALLD, PANX2, PAQR4, PARD3B, PARD6G, PARP10, PASK, PATJ, PATL2, PAXX, PBX1, PCDH1, PCGF6, PCSK5, PCTP, PDE2A, PDE4A, PDE9A, PDGFC, PDGFD, PDGFRB, PDLIM1, PDLIM7, PDZD4, PEG10, PF4, PF4V1, PHACTR1, PHETA1, PHLDA1, PHLDA2, PHLDB3, PHOSPHO1, PI16, PID1, PIF1, PIK3AP1, PIK3IP1, PIK3R3, PIM2, PITPNM2, PJVK, PKD1L1, PKIA, PKN1, PLA2G7, PLAAT2, PLAAT3, PLAG1, PLAGL1, PLAT, PLAU, PLBD1, PLCB3, PLCG2, PLCL1, PLEK, PLEKHA5, PLEKHG1, PLEKHG4, PLEKHO2, PLLP, PLOD1, PLSCR1, PLXDC2, PLXNA4, PLXNB1, PLXNB2, PLXND1, PMP22, PNPLA6, PODN, POLR3E, POU3F1, PPEF1, PPIF, PPM1L, PPP1R14B, PPP1R16A, PPP1R18, PPP2R2B, PRDM8, PRF1, PRKAR2B, PRKCA, PRKG2, PRKN, PRLR, PROK2, PRR29, PRR5, PRR5L, PRRG4, PRSS23, PRXL2A, PSCA, PTAFR, PTGDS, PTGER2, PTGES, PTGR1, PTGS1, PTK2, PTMS, PTPN12, PTPRCAP, PTPRE, PYCARD, PYGL, QPRT, QSOX1, RAB11FIP5, RAB13, RAB20, RAB25, RAB27B, RAB31, RAB4A, RAB5IF, RABL6, RAI2, RALB, RALGPS2, RAP1GAP2, RAPGEF2, RAPGEF6, RASGRF2, RASSF4, RASSF6, RBM11, RBM20, RBM47, RBMS3, RCAN2, RCAN3, RCVRN, RDH10, REEP4, REG4, RETN, RETREG1, RFESD, RFX3, RGMB, RGS12, RGS19, RGS3, RGS9, RHOB, RHOC, RHOH, RHOQ, RHOU, RIN1, RIN2, RNF135, RNF157, RNF166, RNF187, RORB, RORC, RPS6KA4, RPS6KL1, RRAD, RRBP1, RRM2, RTKN2, RTL5, RUMY1, RUMY4, RUSC2, RXRA, S100A10, S100A12, S100A2, S100A4, S100A6, S100A8, S100A9, S1PR3, S1PR5, SACK1F, SAMD12, SAMD3, SAMHD1, SAP30, SAPCD2, SARDH, SATB1, SATB2, SBK1, SC5D, SCARA3, SCARF1, SCD5, SCHIP1, SCML1, SCN3B, SCO2, SCRG1, SDC2, SDF2L1, SDHAF1, SDK1, SDK2, SDR42E1, SDS, SEC14L2, SEC14L3, SELE, SELP, SEMA3F, SEMA5A, SEMA6A, SEMA6B, SERINC5, SERPINA1, SERPINE1, SERTAD3, SESN2, SESN3, SETBP1, SETD7, SGCD, SGCE, SGK2, SGMS2, SGTB, SH2D1B, SH2D3A, SH3BP1, SH3BP2, SH3BP5, SH3RF2, SH3RF3, SH3YL1, SHB, SHISA2, SIAH3, SIGLEC10, SIGLEC14, SIGLEC9, SINHCAF, SIPA1, SIPA1L2, SIRPA, SIRPG, SIRT2, SKAP2, SLA2, SLAMF1, SLAMF7, SLC11A1, SLC13A5, SLC14A2, SLC15A4, SLC16A10, SLC1A7, SLC22A17, SLC22A23, SLC22A4, SLC27A3, SLC2A6, SLC2A8, SLC30A7, SLC35F1, SLC40A1, SLC43A2, SLC44A5, SLC47A1, SLC4A10, SLC4A4, SLC4A5, SLC5A5, SLC75A1, SLC7A11, SLC8B1, SLC9D1, SLCO4C1, SMAD5, SMARCA1, SMC1B, SMCO4, SMKR1, SMTN, SNAPC2, SNED1, SNTG2, SNX18, SNX8, SNX9, SOAT2, SORCS3, SORT1, SOX13, SOX8, SPART, SPDEF, SPECC1, SPHK1, SPIN3, SPINDOC, SPIRE1, SPN, SPON2, SPRED1, SPRY2, SPTBN1, SPTBN4, SPTLC3, SPX, SRC, SRGAP2, SRGAP2B, SRSF6, SSBP4, ST14, ST3GAL4, ST6GALNAC1, STAB1, STAP1, STING1, STUM, STYK1, SULF2, SULT1B1, SUSD3, SUSD4, SWAP70, SYK, SYN1, SYNE1, SYNGR1, SYTL2, TAF4, TAF4B, TBC1D10B, TBC1D12, TBC1D4, TBKBP1, TBX21, TCEAL2, TCERG1L, TCF4, TCF7, TDRD12, TESC, TESPA1, TFCP2L1, TGFBI, THBD, THBS1, THBS4, THTPA, TIAM1, TIMD4, TKTL1, TLDC2, TLR6, TMCC2, TMCC3, TMEM147, TMEM158, TMEM170B, TMEM176A, TMEM176B, TMEM177, TMEM200A, TMEM25, TMEM273, TMEM45B, TMEM63C, TMEM92, TMIGD2, TMT1A, TMTC1, TNFAIP8, TNFRSF10D, TNFRSF12A, TNFRSF1A, TNFRSF1B, TNFRSF21, TNFRSF25, TNFSF11, TNFSF13, TNFSF8, TNFSF9, TNIP3, TNK1, TNNC1, TNNI2, TNS1, TNS3, TOGARAM2, TOR2A, TOR4A, TP53I11, TPRA1, TPST2, TRABD2A, TRAT1, TREM1, TRIB1, TRIM2, TRIM36, TRIO, TRPC1, TRPM2, TRPM4, TRPV3, TSC22D4, TSEN54, TSHZ2, TSHZ3, TSPAN15, TSPAN18, TSPAN33, TSPAN6, TSPYL5, TST, TTC16, TTC28, TTC38, TTN, TTYH3, TUB, TUBA3E, TUBB6, TXK, TYMP, TYROBP, UAP1L1, UBALD1, UBE2D1, UBE2M, UBQLNL, UBXN10, UCN2, UNC93B1, USP10, USP28, USP51, VAV3, VCAM1, VCAN, VEGFA, VENTX, VIPR2, VMO1, VNN1, VPS37D, VSIG1, VSIG10, VSTM1, VSTM2B, VWA5A, WDR41, WDR64, WDR89, WHRN, WNK3, WNT7A, XCL1, XCL2, XPNPEP2, YPEL1, ZBP1, ZBTB16, ZBTB25, ZBTB7A, ZBTB7B, ZC3H12D, ZC4H2, ZCCHC24, ZDHHC1, ZDHHC11, ZDHHC11B, ZDHHC15, ZEB1, ZEB2, ZFHX3, ZFP28, ZFP30, ZFR2, ZFTA, ZG16B, ZIK1, ZMIZ1, ZNF10, ZNF135, ZNF140, ZNF154, ZNF165, ZNF256, ZNF274, ZNF287, ZNF296, ZNF300, ZNF311, ZNF322, ZNF331, ZNF347, ZNF35, ZNF385A, ZNF418, ZNF439, ZNF442, ZNF462, ZNF467, ZNF471, ZNF483, ZNF492, ZNF501, ZNF518B, ZNF524, ZNF540, ZNF541, ZNF546, ZNF550, ZNF563, ZNF577, ZNF606, ZNF618, ZNF662, ZNF665, ZNF667, ZNF668, ZNF677, ZNF681, ZNF683, ZNF703, ZNF704, ZNF710, ZNF717, ZNF773, ZNF776, ZNF787, ZNF813, ZNF814, ZNF844, ZNF891, ZNF93, ZP1, ZSCAN18, ZSCAN20, ZWINT
Column: 41375_2021_1172_MOESM3_ESM.xlsx-Sheet1-Unnamed_1
Caption: list of differentially expressed genes in SLAMF7+/SLAMF7− T cells is shown in Data Table **S1**  Data Table S1

Genes (29): CACNA1I, CCL5, CCR4, CCR7, CD200, CYRIA, EOMES, FBLN7, FCRL6, FGFBP2, FHIT, GNLY, GZMB, IL2RA, ITGAM, KLRD1, MYO1F, NKG7, PASK, PIK3AP1, PRKCA, PRSS23, SESN3, SETBP1, SPON2, TBKBP1, TESPA1, TSHZ2, TYROBP
Column: 41375_2021_1172_MOESM3_ESM.xlsx-Sheet1-Unnamed_8
Caption: list of differentially expressed genes in SLAMF7+/SLAMF7− T cells is shown in Data Table **S1**  Data Table S1

Genes (1385): A2M, ABCA2, ABCA6, ABCC2, ABCD1, ABCG2, ABHD12, ABHD17C, ABI3, ABLIM2, ACAP3, ACBD4, ACE, ACER1, ACHE, ACOT12, ACOX2, ACP6, ACSL6, ACTN4, ACVR1C, ADAM15, ADAM19, ADAM23, ADAM28, ADAM32, ADAM8, ADAMTS10, ADAMTS17, ADAP1, ADAP2, ADD2, ADGRA3, ADGRE2, ADGRE3, ADGRG1, ADGRG3, ADGRG5, ADM, ADPRH, ADRB1, ADRB2, ADTRP, AEBP1, AFF3, AGAP1, AGMAT, AGPAT2, AGPAT5, AHDC1, AIF1, AJAP1, AK4, AK5, AKAP6, AKNA, AKR1C1, ALDH1A2, ALDH2, ALDH3B1, ALDH5A1, ALDH7A1, ALG14, ALOXE3, ALPK1, ALS2CL, ALYREF, AMOT, ANG, ANGPTL2, ANK3, ANKDD1A, ANKK1, ANKRD18A, ANKRD35, ANKRD55, ANKRD9, ANPEP, AOAH, AP2A1, AP3M2, APBB2, APLP2, APOA2, APOBEC3A, APOBEC3C, APOBEC3G, APOBEC3H, APOBR, APOD, AQP3, AQP9, ARAP3, ARHGAP24, ARHGAP26, ARHGAP30, ARHGEF12, ARHGEF28, ARID3A, ARL11, ARMC5, ARMCX2, ARMCX4, ARPC5L, ARPIN, ARSD, ASB2, ASCL2, ASCL5, ASGR1, ASPDH, ATG2A, ATL1, ATOSB, ATP13A4, ATP1A3, ATP8B4, AUNIP, AUTS2, AXIN2, B3GAT1, B3GNT7, B4GALT5, BACH2, BAIAP2, BASP1, BATF3, BCAT1, BCL11A, BCL2A1, BCL2L14, BCL2L2, BEND5, BEST4, BEX2, BEX3, BEX4, BFSP1, BICRA, BIRC3, BIRC7, BLVRB, BMF, BNC2, BORCS6, BTK, BTLA, C12orf75, C14orf132, C16orf95, C17orf58, C19orf38, C1orf21, C3AR1, C4BPB, C5AR1, C5AR2, C8G, CA6, CABLES1, CACHD1, CACNA1I, CACNA2D2, CACNB3, CADM1, CALHM2, CALHM6, CALML6, CAMK2N1, CAMK4, CARD9, CARMIL1, CARMIL3, CATIP, CATSPER1, CAVIN1, CAVIN2, CBFA2T3, CBX4, CCDC110, CCDC141, CCDC149, CCDC71L, CCDC78, CCDC85B, CCDC88B, CCDC89, CCR1, CCR4, CCR6, CCR7, CCR8, CD14, CD160, CD200, CD244, CD248, CD27, CD28, CD300A, CD300LB, CD300LF, CD302, CD40LG, CD63, CD86, CD8A, CD8B, CD93, CDA, CDC34, CDC42EP3, CDC50B, CDH1, CDH3, CDHR1, CDK18, CDKN1C, CDKN2A, CDS1, CEACAM1, CEBPB, CEBPD, CEP78, CES1, CFD, CGAS, CHMP4B, CHMP7, CHN1, CHST10, CHST12, CHST15, CHST2, CIART, CIITA, CIMAP1B, CIMAP1C, CIMAP2, CIMAP3, CISH, CKB, CLCF1, CLDN1, CLDND2, CLEC1B, CLEC7A, CLIC3, CLIC6, CLMN, CLSPN, CLUH, CMC1, CMIP, CMKLR1, CMTM8, CNKSR2, CNN3, CNR2, CNTLN, COBLL1, COL1A1, COL5A2, COL6A2, COL7A1, COPRS, COPZ2, CORO1C, COTL1, COXFA4L3, CPEB3, CPVL, CR2, CRIM1, CRIP2, CRTAM, CRYBA4, CSF1R, CSF2RA, CSF3R, CSGALNACT1, CST3, CST7, CSTA, CTBP2, CTIF, CTNNA1, CTSD, CTSS, CTSW, CTTNBP2NL, CUBN, CUEDC1, CUX2, CX3CR1, CXCL2, CXCL3, CXCL8, CXCR1, CXCR5, CXXC4, CXXC5, CXorf58, CYP1B1, CYP27A1, CYP4F22, CYRIA, CYSLTR1, DAB2, DACT1, DAPK2, DBH, DBN1, DBNDD1, DCDC1, DCT, DDN, DENND3, DGKA, DGKQ, DHRS3, DISC1, DISP1, DKK4, DLG5, DLX2, DLX4, DMKN, DMPK, DMWD, DMXL2, DNAH6, DNAJC28, DNMBP, DOCK4, DOCK5, DOCK6, DPF3, DPP4, DPPA4, DPYSL3, DRAXIN, DSC1, DSCC1, DST, DTHD1, DTNA, DUSP16, DYSF, EDA, EDAR, EDNRB, EEF2K, EFHD2, EFNA5, EGLN3, EGR2, EGR4, EHBP1L1, EHD1, EHD3, EIF4EBP1, EIF4EBP3, ENC1, ENG, ENPP5, EOMES, EPGN, EPHB4, EPHX2, EPHX4, EPN1, EPX, EREG, ESPN, ETV1, EVA1B, EXPH5, F13A1, F2R, F2RL1, F3, FAAH2, FABP5, FAM110A, FAM124B, FAM133A, FAM153A, FAM171B, FAM174B, FAM184A, FAM20C, FAM222A, FAM241A, FAM241B, FAM53B, FAM89B, FANK1, FASLG, FBLN2, FBLN5, FBLN7, FBN2, FBN3, FBP1, FBXL16, FBXO15, FBXW5, FCAR, FCER1G, FCGR2A, FCGR2B, FCGR3A, FCGR3B, FCGRT, FCHO2, FCMR, FCN1, FCRL3, FCRL6, FEZ1, FFAR2, FGD2, FGD4, FGFBP2, FGL2, FGR, FHAD1, FHIT, FHL1, FLNA, FLVCR2, FMN1, FNBP1L, FOSL1, FOXA3, FOXD2, FOXP1, FOXP3, FPGS, FPR1, FPR3, FRMD3, FRMD7, FRMPD3, FSBP, FSIP2, FST, FXYD6, FZD4, G6PD, GAB1, GAB3, GALNT3, GAS1, GAS2L1, GAS7, GATA6, GBGT1, GCK, GCNT4, GCSAM, GDF15, GEM, GFER, GFI1, GFOD1, GFPT2, GGH, GIMAP8, GINS1, GIPC3, GIPR, GIT1, GJB6, GK5, GLB1L2, GM2A, GNB2, GNGT2, GNLY, GOLIM4, GP5, GPA33, GPR141, GPR15, GPR153, GPR27, GPR35, GPRASP1, GPX1, GPX2, GPX3, GRAP, GRAPL, GREM2, GRINA, GRK3, GRN, GSC, GSE1, GSN, GSTM2, GTSE1, GZMA, GZMB, GZMH, HABP4, HAMP, HAPLN3, HAVCR2, HBA1, HBEGF, HBQ1, HCAR2, HCN3, HDGF, HES6, HEY1, HHEX, HIC1, HID1, HIP1, HK3, HKDC1, HLF, HMG20B, HMOX1, HNMT, HOOK1, HOPX, HOXA1, HOXA10, HOXB7, HOXB9, HP, HPCAL4, HPSE, HRAS, HSPA4L, HSPA6, HYAL3, HYKK, ICAM2, ICOS, ID3, IER3, IER5L, IFI30, IFITM3, IFNG, IFNL1, IGF1R, IGF2BP2, IGFBP6, IGFBP7, IGSF6, IL12A, IL12RB2, IL19, IL1B, IL1R2, IL1RN, IL23A, IL24, IL27, IL2RA, IL36R, IL5RA, IL6ST, IL7R, IMPA2, INF2, INHBA, INPP4B, INSL3, IPCEF1, IQGAP3, IQSEC2, IRAK3, IRF5, IRX5, ISM1, ITGA6, ITGAD, ITGAM, ITGAX, ITPK1, ITPRIPL2, JAKMIP1, JAZF1, JCHAIN, JDP2, JPT2, JSRP1, KANK1, KCNA2, KCNB1, KCNE1, KCNJ5, KCNK5, KCP, KCTD21, KCTD3, KDF1, KIF13A, KIF14, KIF15, KIF19, KIF21A, KIF5A, KIF7, KIFC3, KIR2DL3, KIR2DL4, KIR2DS4, KIR3DL1, KIRREL3, KIT, KLF4, KLF7, KLHL3, KLHL31, KLHL4, KLRC1, KLRC2, KLRC3, KLRD1, KLRF1, KLRG1, KLRK1, KRT1, KRT18, KRT2, KRT72, KRT86, KYNU, LAG3, LAMB3, LAMB4, LAMC3, LAMP3, LANCL3, LASP1, LAT2, LATS2, LCN12, LCN2, LCNL1, LDOC1, LEF1, LGALS1, LGALS12, LGALS2, LGALS3, LGALS9B, LGR6, LILRA6, LILRB1, LILRB2, LILRB3, LIM2, LIMK1, LIMS2, LLGL2, LMLN, LMO2, LMO7, LOXL3, LPCAT1, LPIN3, LRFN2, LRG1, LRP1, LRP6, LRRC25, LRRC45, LRRK1, LRRN2, LRRN3, LSM14B, LST1, LTBP1, LTK, LY86, LYAR, LYN, LYNX1, LYPD3, LYZ, MAFB, MAFF, MAGI3, MAL, MAN1A1, MANSC1, MAP1S, MAP2K3, MAP3K20, MAP3K8, MARCHF1, MARCKSL1, MARK4, MATK, MBOAT1, MBOAT4, MBOAT7, MCAM, MCEMP1, MCOLN2, MCOLN3, MCTP2, MEF2C, MEFV, MEGF6, MEIS2, MELK, MELTF, MEOX1, MERTK, MET, METAP1D, METRNL, MEX3D, MGAT1, MGLL, MIB2, MICU3, MKRN3, MLC1, MMP17, MMP19, MMRN1, MN1, MNDA, MOB3B, MON1A, MPEG1, MPIG6B, MPO, MPST, MRAS, MS4A1, MS4A14, MS4A6A, MS4A7, MSC, MSR1, MT1E, MTCL2, MTRFR, MUC12, MVB12B, MVD, MXD4, MXRA7, MYBL1, MYC, MYCL, MYO16, MYO1F, MYO3B, MYO6, MYO9B, MYOF, MYPOP, MYRF, N4BP3, NAB2, NACC1, NACC2, NAGS, NANOS3, NAT14, NBEA, NBEAL2, NCAM1, NCEH1, NCF1, NCMAP, NCOR2, NCR1, NCS1, NDST1, NDUFB7, NECAP2, NECTIN1, NECTIN2, NEDD4L, NEIL3, NELL2, NFAM1, NFIB, NHERF1, NHERF2, NHSL1, NIBAN2, NICOL1, NKG7, NLRP12, NLRP7, NME8, NMNAT3, NMUR1, NOG, NPAS2, NR6A1, NRARP, NRCAM, NRGN, NRROS, NRSN2, NT5C, NTNG2, NTRK2, NUAK1, NUMBL, NXPH4, OBSCN, OCEL1, OCM, ODAPH, OGFRL1, OLR1, OPRL1, OR2B11, OR52N2, OR52N4, ORM2, OSBPL5, OSBPL7, OSCAR, OSR2, OTOF, OXNAD1, P2RX1, P2RY10, P2RY14, PADI2, PAFAH2, PAIP2B, PAK3, PALLD, PANX2, PAQR4, PARD3B, PARD6G, PARP10, PASK, PATJ, PATL2, PAXX, PBX1, PCDH1, PCGF6, PCSK5, PCTP, PDE2A, PDE4A, PDE9A, PDGFC, PDGFD, PDGFRB, PDLIM1, PDLIM7, PDZD4, PEG10, PF4, PF4V1, PHACTR1, PHETA1, PHLDA1, PHLDA2, PHLDB3, PHOSPHO1, PI16, PID1, PIF1, PIK3AP1, PIK3IP1, PIK3R3, PIM2, PITPNM2, PJVK, PKD1L1, PKIA, PKN1, PLA2G7, PLAAT2, PLAAT3, PLAG1, PLAGL1, PLAT, PLAU, PLBD1, PLCB3, PLCG2, PLCL1, PLEK, PLEKHA5, PLEKHG1, PLEKHG4, PLEKHO2, PLLP, PLOD1, PLSCR1, PLXDC2, PLXNA4, PLXNB1, PLXNB2, PLXND1, PMP22, PNPLA6, PODN, POLR3E, POU3F1, PPEF1, PPIF, PPM1L, PPP1R14B, PPP1R16A, PPP1R18, PPP2R2B, PRDM8, PRF1, PRKAR2B, PRKCA, PRKG2, PRKN, PRLR, PROK2, PRR29, PRR5, PRR5L, PRRG4, PRSS23, PRXL2A, PSCA, PTAFR, PTGDS, PTGER2, PTGES, PTGR1, PTGS1, PTK2, PTMS, PTPN12, PTPRCAP, PTPRE, PYCARD, PYGL, QPRT, QSOX1, RAB11FIP5, RAB13, RAB20, RAB25, RAB27B, RAB31, RAB4A, RAB5IF, RABL6, RAI2, RALB, RALGPS2, RAP1GAP2, RAPGEF2, RAPGEF6, RASGRF2, RASSF4, RASSF6, RBM11, RBM20, RBM47, RBMS3, RCAN2, RCAN3, RCVRN, RDH10, REEP4, REG4, RETN, RETREG1, RFESD, RFX3, RGMB, RGS12, RGS19, RGS3, RGS9, RHOB, RHOC, RHOH, RHOQ, RHOU, RIN1, RIN2, RNF135, RNF157, RNF166, RNF187, RORB, RORC, RPS6KA4, RPS6KL1, RRAD, RRBP1, RTKN2, RTL5, RTP5, RUMY1, RUMY4, RUSC2, RXRA, S100A10, S100A12, S100A2, S100A4, S100A6, S100A8, S100A9, S1PR3, S1PR5, SACK1F, SAMD12, SAMD3, SAMHD1, SAP30, SAPCD2, SARDH, SATB1, SATB2, SBK1, SC5D, SCARA3, SCARF1, SCD5, SCHIP1, SCML1, SCN3B, SCRG1, SDC2, SDF2L1, SDHAF1, SDK1, SDK2, SDR42E1, SDS, SEC14L2, SEC14L3, SELE, SELP, SEMA3F, SEMA5A, SEMA6A, SEMA6B, SERINC5, SERPINA1, SERPINE1, SERTAD3, SESN2, SESN3, SETBP1, SETD7, SGCD, SGCE, SGK2, SGMS2, SGTB, SH2D1B, SH2D3A, SH3BP1, SH3BP2, SH3BP5, SH3RF2, SH3RF3, SH3YL1, SHB, SHISA2, SIAH3, SIGLEC10, SIGLEC14, SIGLEC9, SINHCAF, SIPA1, SIPA1L2, SIRPA, SIRPG, SIRT2, SKAP2, SLA2, SLAMF1, SLAMF7, SLC11A1, SLC13A5, SLC14A2, SLC15A4, SLC16A10, SLC1A7, SLC22A17, SLC22A23, SLC22A4, SLC27A3, SLC2A6, SLC2A8, SLC30A7, SLC35F1, SLC40A1, SLC43A2, SLC44A5, SLC47A1, SLC4A10, SLC4A4, SLC4A5, SLC5A5, SLC75A1, SLC7A11, SLC8B1, SLC9D1, SLCO4C1, SMAD5, SMARCA1, SMC1B, SMCO4, SMKR1, SMTN, SNAPC2, SNED1, SNTG2, SNX18, SNX8, SNX9, SOAT2, SORCS3, SORT1, SOX13, SOX8, SPART, SPDEF, SPECC1, SPHK1, SPIN3, SPINDOC, SPIRE1, SPN, SPON2, SPRED1, SPRY2, SPTBN1, SPTBN4, SPTLC3, SPX, SRC, SRGAP2B, SRSF6, SSBP4, ST14, ST3GAL4, ST6GALNAC1, STAB1, STAP1, STING1, STUM, STYK1, SULF2, SULT1B1, SUSD3, SUSD4, SWAP70, SYK, SYN1, SYNE1, SYNGR1, SYTL2, TAF4, TAF4B, TBC1D10B, TBC1D12, TBC1D4, TBKBP1, TBX21, TCEAL2, TCERG1L, TCF4, TCF7, TDRD12, TESC, TESPA1, TFCP2L1, TGFBI, THBD, THBS1, THBS4, THTPA, TIAM1, TIMD4, TKTL1, TLDC2, TLR6, TMCC2, TMCC3, TMEM147, TMEM158, TMEM170B, TMEM176A, TMEM176B, TMEM177, TMEM200A, TMEM25, TMEM273, TMEM45B, TMEM63C, TMEM92, TMIGD2, TMT1A, TMTC1, TNFAIP8, TNFRSF10D, TNFRSF12A, TNFRSF1A, TNFRSF1B, TNFRSF21, TNFRSF25, TNFSF11, TNFSF13, TNFSF8, TNFSF9, TNIP3, TNK1, TNNC1, TNNI2, TNS1, TNS3, TOGARAM2, TOR2A, TOR4A, TP53I11, TPRA1, TPST2, TRABD2A, TRAT1, TREM1, TRIB1, TRIM2, TRIM36, TRIO, TRPC1, TRPM2, TRPM4, TRPV3, TSC22D4, TSEN54, TSHZ2, TSHZ3, TSPAN15, TSPAN18, TSPAN33, TSPAN6, TSPYL5, TST, TTC16, TTC28, TTC38, TTN, TTYH3, TUB, TUBA3E, TUBB6, TXK, TYMP, TYROBP, UAP1L1, UBALD1, UBE2D1, UBE2M, UBQLNL, UBXN10, UCN2, UNC93B1, USP10, USP28, USP51, VAV3, VCAM1, VCAN, VEGFA, VENTX, VIPR2, VMO1, VNN1, VPS37D, VSIG1, VSIG10, VSTM1, VSTM2B, VWA5A, WDR41, WDR64, WDR89, WHRN, WNK3, WNT7A, XCL1, XCL2, XPNPEP2, YPEL1, ZBP1, ZBTB16, ZBTB25, ZBTB7A, ZBTB7B, ZC3H12D, ZC4H2, ZCCHC24, ZDHHC1, ZDHHC11, ZDHHC11B, ZDHHC15, ZEB1, ZEB2, ZFHX3, ZFP28, ZFP30, ZFR2, ZFTA, ZG16B, ZIK1, ZMIZ1, ZNF10, ZNF135, ZNF140, ZNF154, ZNF165, ZNF256, ZNF274, ZNF287, ZNF296, ZNF300, ZNF322, ZNF331, ZNF347, ZNF35, ZNF385A, ZNF418, ZNF439, ZNF442, ZNF462, ZNF467, ZNF471, ZNF483, ZNF492, ZNF501, ZNF518B, ZNF524, ZNF540, ZNF541, ZNF546, ZNF550, ZNF563, ZNF577, ZNF606, ZNF618, ZNF662, ZNF665, ZNF667, ZNF668, ZNF677, ZNF681, ZNF683, ZNF703, ZNF704, ZNF710, ZNF717, ZNF773, ZNF776, ZNF787, ZNF813, ZNF814, ZNF844, ZNF891, ZNF93, ZP1, ZSCAN18, ZSCAN20, ZWINT
Column: 41375_2021_1172_MOESM3_ESM.xlsx-Sheet1-Unnamed_9
Caption: list of differentially expressed genes in SLAMF7+/SLAMF7− T cells is shown in Data Table **S1**  Data Table S1

Genes (207): ADAM8, ALCAM, AREG, B3GAT1, BCAM, BDNF, BMP2, BMP4, BMP5, BMP6, BMP7, BTLA, CCL1, CCL11, CCL13, CCL14, CCL15, CCL16, CCL17, CCL18, CCL19, CCL2, CCL20, CCL21, CCL22, CCL23, CCL24, CCL25, CCL26, CCL27, CCL28, CCL3, CCL4, CCL5, CCL7, CCL8, CCR7, CD14, CD177, CD19, CD1A, CD2, CD22, CD24, CD244, CD27, CD276, CD28, CD33, CD34, CD36, CD37, CD38, CD3E, CD4, CD40LG, CD44, CD47, CD48, CD5, CD52, CD53, CD55, CD58, CD59, CD6, CD63, CD69, CD7, CD70, CD72, CD79A, CD80, CD81, CD86, CD8A, CD9, CD99, CDCP1, CNTF, CR1, CR2, CRLF2, CRTAM, CSF1, CSF1R, CSF2, CSF2RB, CSF3, CSF3R, CTLA4, CXCL12, CXCL5, CXCL6, CXCL8, CXCL9, CXCR5, CYTL1, DPP4, EPCAM, ERBB2, FCER2, FGF2, FLT3, FLT3LG, FUT4, GDF15, GDF2, GP1BA, GRN, GYPA, HGF, HLA-DPB1, HMGB1, ICAM1, ICAM3, ICOS, IFNA1, IFNG, IFNL1, IFNL2, IFNL3, IGF1, IGF1R, IGF2R, IL10, IL12B, IL13, IL15, IL16, IL17A, IL17B, IL17C, IL17F, IL18, IL19, IL1A, IL1B, IL1R1, IL1R2, IL2, IL20, IL22, IL23A, IL25, IL27, IL2RA, IL2RB, IL3, IL31, IL32, IL33, IL34, IL36G, IL37, IL3RA, IL4, IL5, IL6, IL6R, IL7, IL9, INHBA, JAG1, KIT, LAG3, LAMP1, LAT2, LEPR, LIF, LTA, LY75, MIF, MUC1, NAMPT, NCAM1, NRG1, NRP1, NTF4, OCM, PDCD1, PECAM1, PLAUR, PPBP, PROCR, PRTN3, SDC1, SELL, SLC26A3, TEK, TF, TFRC, TGFB1, TGFB2, TGFB3, TGM2, TIMP1, TLR2, TLR3, TNF, TP53, TREM1, TSLP, VCAM1, VEGFA, VEGFC, XCL1
Column: 41375_2021_1172_MOESM4_ESM.xlsx-Data_Table_S2-Unnamed_1
Caption: T cells (Fig. 3d, e, full list of all analyzed protein in Data Table **S2**)  Data Table S2

Genes (317): ADAM17, ADAM8, ADIPOQ, ALB, ALCAM, ANGPT4, ANPEP, AREG, B3GAT1, BCAM, BDNF, BMP2, BMP4, BMP5, BMP6, BMP7, BSG, BTLA, C3, C5, CCL1, CCL11, CCL13, CCL14, CCL15, CCL16, CCL17, CCL18, CCL19, CCL2, CCL20, CCL21, CCL22, CCL23, CCL24, CCL25, CCL26, CCL27, CCL28, CCL3, CCL4, CCL5, CCL7, CCL8, CCR7, CD14, CD163, CD177, CD19, CD1A, CD2, CD200, CD22, CD24, CD244, CD27, CD274, CD276, CD28, CD33, CD34, CD36, CD37, CD38, CD3E, CD4, CD40, CD40LG, CD44, CD46, CD47, CD48, CD5, CD52, CD53, CD55, CD58, CD59, CD6, CD63, CD69, CD7, CD70, CD72, CD79A, CD80, CD81, CD86, CD8A, CD9, CD99, CDCP1, CDH1, CDH2, CDH5, CEACAM1, CEACAM3, CEACAM5, CEACAM6, CEACAM8, CNTF, CR1, CR2, CRLF2, CRTAM, CSF1, CSF1R, CSF2, CSF2RB, CSF3, CSF3R, CTLA4, CX3CL1, CXCL1, CXCL10, CXCL11, CXCL12, CXCL13, CXCL14, CXCL16, CXCL5, CXCL6, CXCL8, CXCL9, CXCR5, CYTL1, DPP4, ENG, ENTPD1, EPCAM, ERBB2, F3, FAS, FASLG, FCER2, FCGR2A, FCGR2B, FCGR3A, FGF2, FLT1, FLT3, FLT3LG, FLT4, GDF15, GDF2, GP1BA, GRN, GYPA, GYPB, HAVCR1, HAVCR2, HGF, HLA-DPB1, HLA-DRA, HLA-G, HMGB1, ICAM1, ICAM3, ICOS, IFNG, IFNL1, IFNL2, IFNL3, IGF1, IGF1R, IGF2R, IL10, IL12A, IL12B, IL13, IL13RA1, IL13RA2, IL15, IL16, IL17A, IL17B, IL17C, IL17F, IL17RA, IL18, IL19, IL1A, IL1B, IL1R1, IL1R2, IL1RN, IL2, IL20, IL22, IL23A, IL25, IL27, IL2RA, IL2RB, IL3, IL31, IL32, IL33, IL34, IL36G, IL36RN, IL37, IL3RA, IL4, IL5, IL6, IL6R, IL6ST, IL7, IL9, INHBA, ITGA2B, ITGA4, ITGA5, ITGA6, ITGAE, ITGAL, ITGAM, ITGAV, ITGAX, ITGB1, ITGB2, JAG1, KDR, KIR2DL2, KIT, KRT18, LAG3, LAMP1, LAT2, LEPR, LIF, LTA, LTF, LY75, MIF, MME, MPO, MS4A1, MUC1, NAMPT, NAP1L4, NCAM1, NGF, NGFR, NRG1, NRP1, NT5E, NTF4, OSM, PDCD1, PDCD1LG2, PECAM1, PF4, PI3, PLAUR, PPBP, PRNP, PROCR, PRTN3, PTGS1, PTPRC, SCARB2, SDC1, SELE, SELL, SELP, SELPLG, SEMA7A, SIGLEC9, SLAMF1, SLAMF8, SLC3A2, SPN, SPP1, SYK, TEK, TFRC, TGFB1, TGFB2, TGFB3, TGM2, TIMP1, TLR2, TLR3, TNF, TNFRSF10D, TNFRSF11A, TNFRSF11B, TNFRSF13B, TNFRSF13C, TNFRSF14, TNFRSF17, TNFRSF18, TNFRSF1A, TNFRSF1B, TNFRSF21, TNFRSF4, TNFRSF8, TNFRSF9, TNFSF10, TNFSF11, TNFSF12, TNFSF13, TNFSF13B, TNFSF14, TNFSF18, TNFSF4, TNFSF8, TP53, TREM1, TSLP, TUBB3, VCAM1, VEGFA, VEGFC, XCL1
Column: 41375_2021_1172_MOESM4_ESM.xlsx-Data_Table_S2-Unnamed_4
Caption: T cells (Fig. 3d, e, full list of all analyzed protein in Data Table **S2**)  Data Table S2

Paper: PMC8410603
